Paper: PMC5420574
Gene lists read by software from the paper's tables and supplementary files (Rummagene). Names were converted to human gene symbols, whatever the organism studied; row order is not kept.

Column: Supplementary_Table_5final.docx-0-Detector; Supplementary_Table1final.docx-0-Gene
Caption: Click here for additional data file
Genes (25): NR5A2 GABRB3 CDH5 IL6ST LAMA1 COMMD3 NR6A1 CDX2 GDF3 GATA6 TFCP2L1 FOXA2 ZFP42 GAL LAMB1 PODXL LAMC1 SYCP3 BRIX1 IGF2BP2 OLIG2 CD9 GCM1 DNMT3B KIT
